Paper: PMC12784748
Gene lists read by software from the paper's tables and supplementary files (Rummagene). Names were converted to human gene symbols, whatever the organism studied; row order is not kept.

Column: cancers-18-00075.nxml-Table_1-Selected_Glycolysis-Related_Genes_n_30
Genes (6): ENO1, ENO2, ENO3, HK1, HK2, HK3

Column: cancers-18-00075.nxml-Table_1-Unnamed_1
Genes (6): NUP153, NUP188, NUP210, NUP35, NUP37, NUP88

Column: cancers-18-00075.nxml-Table_1-Unnamed_2
Genes (6): GPI, PFKFB2, PFKFB3, PFKFB4, PKM, TPR

Column: cancers-18-00075.nxml-Table_1-Unnamed_3
Genes (6): BPGM, NDC1, PFKL, PFKM, PFKP, PGK1

Column: cancers-18-00075.nxml-Table_1-Unnamed_4
Genes (6): ALDOC, GAPDH, PGAM1, POM121, PRKACB, SEH1L
